Paper: PMC9306913
Source: Rummagene, which extracts columns of genes from supplementary tables. Genes are given as human symbols even where the study used another organism, and not in the table's order.

Column: fgene-13-812077.nxml--Biomarker
Caption: confirmed the presence of some already known estrogen-regulated proteins along with some new ones (**Table 2**)  Biomarkers associated with estrogen/antiestrogen responseERPGRIGFBP4TFF1TFF3TRAP1TOP2AVimentinPLAUIGFBP5
Genes (8): IGFBP5, TFF3, IGFBP4, TFF1, PGR, PLAU, TRAP1, TOP2A
